Gene lists read by software from the paper's tables and supplementary files (Rummagene). Names were converted to human gene symbols, whatever the organism studied; row order is not kept.

Genes (9): ATXN1 ATXN10 ATXN3 ATXN7 CACNA1A PLEKHG4 SPTBN2 TBP TWNK
Column: 415_2023_11993_MOESM1_ESM.docx-0-Unnamed_0
Caption: Supplementary file1 (DOCX 49 KB)

Genes (6): ATXN10 ATXN7 PLEKHG4 SPTBN2 TBP TWNK
Column: 415_2023_Article_11993.nxml--Genetic_diagnosis
Caption: for their individual characterization. Here, we report the results for SCA17, SCA31, SCA7, SCA4, SCA**5**  Studies reporting autonomic dysfunctions in poorly studied SCA genetic subtypesSCA17Kanai et al.Jang et al.(%)SCA7SCA31Shindo et al.SCA4SCA5SCA8SCA10

Paper: PMC10632228
